Paper: PMC7780623
Source: Rummagene, which extracts columns of genes from supplementary tables. Genes are given as human symbols even where the study used another organism, and not in the table's order.

Column: 13059_2020_2207_MOESM1_ESM.xlsx-Table_S13-TAD_protein-coding_genes_DAVID_functional_annotations
Caption: cohort of healthy children and adolescents with up to seven annual measurements (n = **1**)  Additional file 1: Supplementary Tables. Table S1. Cohort and study visit details (BMDCS). Table S2. Power calculations for heritability analyses. Table S3. Cross-sectional SNP-heritability. Table S4. Ancestry-specific sensitivity analyses. Table S5. Longitudinal SNP-heritability. Table S6. Genetic correlations (baseline). Table S7. Genetic correlations (longitudinal). Table S8. Association results by sex and ancestry. Table S9. Replication in ALSPAC. Table S10. Lookup in UK BioBank GWAS. Table S11. Fracture outcome lookup in PheWEB. Table S12. Topological Associated Domain (TAD) genes. Table S13. DAVID functional annotations for protein-coding TAD genes. Table S14. TAD pathways: GO terms. Table S15. TAD pathways: KEGG terms. Table S16. hMSC-derived osteoblast promoter-focused Capture C loops. Table S17. Pan-tissue eQTLs. Table S18. IL17 Th17 cell promoter-focused Capture C loops. Table S19. hMSC donor line information. Table S20. siRNA details. Table S21. RT-qPCR primers
Genes (266): SGTA RECQL5 TET2 THOP1 RBM11 PRKAG2 TLE6 CACTIN SPDL1 TBXA2R ZNF556 RNPEPL1 ACTR3B FGF16 MKNK2 BTBD2 SUMO2 ANKUB1 IFT54 UBXN6 PLEKHJ1 CYSLTR1 BABAM2 CYP2A6 ZNF77 PEX3 ACTMAP MOB3A KDM4B KMT2C S1PR4 CYP2B6 CELF5 TMEM91 SLC25A19 SMNDC1 KIF19 TSEN54 ZNF57 CBR4 PITRM1 ERLN CSNK1G2 GADD45B GPR142 SLC39A3 PGAM4 HDAC8 TM4SF4 ABHD17A NDUFA10 NRIP1 MAGEE1 LINGO3 CD300E ID1 POLR3A HIPK2 DUSP28 IL17F NHERF1 CITED1 NCAM2 CASKIN2 ADAT1 HDAC4 SF3A2 CDR2L DCBLD2 ZNF555 TBXAS1 MFSD12 NT5C MIA CD300A FOSL2 GPR174 PRKD1 AIG1 ADAT2 XRCC2 DOHH PLIN4 TFAP2B PRR21 LIPI ST3GAL6 NUMBL COL5A1 GPC1 CNTNAP4 PHKA1 RXRA TGFB1 DMRTC1 TIMM13 FEM1A OR6B3 PGK1 GPRC5C EGLN2 USP25 LRPAP1 PLB1 ERBB4 OAZ1 TXNDC12 HSPA13 ATRX ITFG2 LSM7 CD300C SLC16A2 GALK1 ARRDC5 SCAMP4 PFKP SLC16A5 MAGT1 ITGB4 CC2D2B AMH NCLN GIPC3 DDX60 MRPL33 FOXP1 NAP1L2 CDH9 COX7B PPA2 MYO15B HMG20B LRG1 COMMD2 CYP2F1 P2RY10 FBLL1 PABPC1L2A OTOS BTBD17 CYP2A13 PER2 ATP5PD CHIC1 PIP5K1C CMPK2 IL17A ARMC7 CXXC4 ZNF554 HDGFL2 TERF2IP FCN2 GALNT11 PALLD ATP7A B9D2 WDR37 TEKTIP1 RAB3B DDX60L SOX11 GNG7 NFIC DNTT CD300LF FOXM1 TWIST2 PANK3 SAP30BP KCNMA1 TULP3 FZR1 KTI12 RPS4X LLGL2 SLC4A1AP CYP2A7 HID1 DUSP5 NAT9 GALNTL5 MRPS7 NETO1 RBFOX1 HNRNPUL1 PTPRS FCN1 PLIN5 HIVEP2 IZUMO4 RHNO1 CD300LD TAF9B ZCCHC13 TIPE1 ADARB2 PARP12 ADRA2C TLE2 MIF4GD SEMA6B PABPC1L2B TFAP2D ADAT3 GGA3 OR6B2 FBXO15 PEAK3 KCTD2 DNAI2 DIRAS1 NRIP2 SLIT3 JPT1 TEAD4 WWTR1 CC2D1B OLFM1 GRB2 SAMSN1 RTL3 LMNB2 JSRP1 ZFYVE9 CYP2S1 DLG5 GNA11 RAB4B RAB37 SMC3 DOT1L MCM3 NUP85 GNA15 SMIM5 TLE5 SNRPA PIN4 CDX4 KARS1 CLEC2L KLF16 ANKMY1 KLRG2 PKHD1 AP3D1 CD300LB TTYH2 ANXA10 CCNJ CCDC97 ASB1 ITM2A BLNK ITPKC LPAR4 DPP9 TMPRSS9 BTF3L4 AXL TICAM1 RBKS COL8A1 PLIN3

Column: 13059_2020_2207_MOESM1_ESM.xlsx-Table_S14-Unnamed_10
Genes (23): CYP2B6 CYP2A13 NHERF1 GNA11 CYP2A7 PTPRS CD300LF CYP2A6 TBXAS1 GALK1 PGAM4 AIG1 CYP2F1 PGK1 PRKAG2 GNA15 CMPK2 HDAC4 CYP2S1 TICAM1 PFKP CACTIN CD300A

Column: 13059_2020_2207_MOESM1_ESM.xlsx-Table_S15-Unnamed_10
Genes (30): PABPC1L2B MCM3 FZR1 CYP2B6 CYP2S1 S1PR4 CYP2A6 SMC3 TBXA2R TEAD4 CYSLTR1 GRB2 GADD45B PABPC1L2A RBKS GNA11 PRKAG2 LSM7 GNA15 PFKP TBXAS1 PLB1 TGFB1 CYP2A13 ITPKC WWTR1 TICAM1 ERBB4 CYP2F1 PHKA1

Column: 13059_2020_2207_MOESM1_ESM.xlsx-Table_S16-Unnamed_3
Genes (6): TET2 CC2D1B COL8A1 TSPAN9 SLC16A5 TERF2IP

Column: 13059_2020_2207_MOESM1_ESM.xlsx-Table_S16-Unnamed_7
Genes (20): KARS1 TUT4 SUMO2 TXNDC12 COL8A1 ZFYVE9 JPT1 COA7 TET2 FOXM1 SHISAL2A TERF2IP GPX7 GRB2 PRPF38A RHNO1 ADAT1 ORC1 TULP3 BTF3L4

Column: 13059_2020_2207_MOESM1_ESM.xlsx-Table_S17-Unnamed_2
Genes (19): CD300C CC2D1B LDHD ORC1 CBR4 FCN1 TICAM1 PHKA1 ADAT1 RTL3 TUT4 CXCR3 PALLD RTL5 PFKP GPX7 PPA2 TAF9B PRPF38A

Column: 13059_2020_2207_MOESM1_ESM.xlsx-Table_S20-Unnamed_1
Genes (11): RHNO1 FOXM1 CNTNAP4 TULP3 GPX7 ORC1 TEAD4 TUT4 KARS1 PRPF38A ADAT1

Column: 13059_2020_2207_MOESM1_ESM.xlsx-Table_S21-RT-qPCR_primer_details
Genes (25): TULP3 KARS1 SOX9 GPX7 IBSP SP7 RUNX2 CEBPA COMP ADAT1 GAPDH ACAN ALPL TEAD4 FABP4 RHNO1 TUT4 ORC1 PPARG PRPF38A CNTNAP4 ID1 OMD TERF2IP FOXM1

Column: 13059_2020_Article_2207.nxml--Nearest_gene
Caption: defined as most likely to set the bounds where the causal effector gene resides [**2**]  Candidate genes with evidence for functional involvement in skeletal biologyFOSL2FOXP1COL8A1WWTR1 (TAZ)IL17A [P]TBXAS1BLNKSLC9A3R1 (NHERF)GRB2 [P]TGFB1NRIP1CITED1ATP7AHDAC4TWIST2TET2 [P]TEAD4TULP3 [P]PRKD1GNA11AES (TLE5)SOX11SLIT3SMC3
Genes (37): GALNTL5 PALLD ACO1 TEAD4 TERF2IP HDAC4 SMARCA2 SMC3 DMRTC1 TM4SF4 RBFOX1 ZFYVE9 HIPK2 SLC16A5 HIVEP2 NRIP1 FGF16 CD300C PFKP TET2 FOSL2 NCAM2 FOXP1 ERBB4 TICAM1 FCN1 BLNK NETO1 PRKD1 SOX11 CYP2F1 COL8A1 TLE5 ADRA2C CDH9 SLIT3 KCNMA1

Column: 13059_2020_Article_2207.nxml--Gene
Genes (21): CITED1 TWIST2 PRKD1 GNA11 TULP3 TET2 BLNK HDAC4 SOX11 SMC3 COL8A1 TGFB1 TEAD4 FOXP1 FOSL2 SLIT3 IL17A GRB2 NRIP1 ATP7A TBXAS1
